Paper: PMC7663272
Source: Rummagene, which extracts columns of genes from supplementary tables. Genes are given as human symbols even where the study used another organism, and not in the table's order.

Column: ijms-21-07919.nxml--Kinase
Caption: residue in the ATP-binding site. The selectivity profile of compound 8 is presented in **Table 2**  Kinase selectivity profile of compound 8BTKBMXTXKTECITKEGFRERBB2ERBB4JAK3
Genes (9): BMX BTK EGFR ERBB2 ERBB4 ITK JAK3 TEC TXK
